Gene lists read by software from the paper's tables and supplementary files (Rummagene). Names were converted to human gene symbols, whatever the organism studied; row order is not kept.

Genes (9): CMTM2 CMTM4 QPCT CMTM3 CMTM7 CMTM5 CMTM1 CMTM8 CMTM6
Column: cmar-14-1551.nxml--Gene
Caption: relationships with the regulation of the cell cycle, EMT process, and EGFR signaling pathway (**Table 2**)  The Roles of CMTM Family in Gastrointestinal Tract CancersECCMTM1CMTM2CMTM3CMTM4CMTM5CMTM6CMTM7CMTM8

Paper: PMC9056025
